Paper: PMC5928080
Gene lists read by software from the paper's tables and supplementary files (Rummagene). Names were converted to human gene symbols, whatever the organism studied; row order is not kept.

Column: 41467_2018_4092_MOESM6_ESM.xlsx-diff_expressed_mRNAs_total_onl-Supplementary_Data_3_mRNAs_differentially_expressed_in_total_RNA_fractions_of_control_and_YBX1_depleted_cells
Caption: epidermal progenitors, we performed deep RNA-seq analysis of control versus YBX1-depleted proliferating epidermal cells. **3**  Supplementary Data 3
Genes (36): ADAMTS7, ALOX15B, ANPEP, BUB1B, CAMK2B, CDC20, CDC25A, CDC6, CDCA5, CENPP, DDIAS, EOMES, FANCB, GAS2L3, HOPX, LMNB1, MAD2L1, MTSS1, MYOCD, NCAPG, NDC1, NOG, NPNT, NRSN1, PCDHGC5, PGBD5, SAPCD2, SLC43A3, SOCS1, STAC, SYT7, TNFSF15, TOP2A, UBE2C, UNC5A, ZP4

Column: 41467_2018_4092_MOESM5_ESM.xlsx-RBPs_suppressed_during_diff-Supplementary_Data_2_RBPs_suppressed_during_keratinocytes_differentiation
Caption: progenitors, which are substantially downmodulated upon keratinocyte commitment to differentiation (Fig. 1e, Supplementary Data **2**)  Supplementary Data 2
Genes (61): CAPRIN1, CLIC1, CNBP, COL17A1, DDX1, EIF2S2, EIF3D, EIF4A1, EWSR1, FSCN1, HNRNPA1, HNRNPA2B1, HNRNPC, HNRNPF, HNRNPH1, HNRNPR, HNRNPU, HSP90AA1, HSP90AB1, HSPA5, HSPA8, ILF2, KRT5, LAMA3, LAMB3, LAMC2, LRRC59, MACF1, MOV10, MRPL37, MSN, MYH9, NPM1, NUCLEOLIN, PDIA3, PDIA6, PKM, PTBP1, RPL15, RPL26, RPL3, RPL31, RPL32, RPL5, RPL7A, RPS3, RPS6, SFPQ, SND1, SNRPD2, SNRPF, SNRPN, SRSF2, SRSF3, SRSF7, TARDBP, THBS1, TIAL1, TUBA1B, XRCC5, YBX1

Column: 41467_2018_4092_MOESM4_ESM.xlsx-mRNA_interactome-Unnamed_1
Caption: derived from different adult donors and observed surprisingly low variability among individuals (Supplementary Fig. **1**)  Supplementary Data 1
Genes (275): ABCF1, ACTN4, ADAR, AHNAK, AHNAK2, ALYREF, ANKRD17, ANXA1, API5, ATXN2, ATXN2L, BMS1, BTF3, BZW2, CAPRIN1, CCAR2, CCDC9B, CELF1, CELF2, CIRBP, CKAP4, CLIC1, CLTC, CNBP, CNOT12, COL17A1, CSDE1, DDX1, DDX17, DDX21, DDX6, DHX30, DHX9, ECEL1, EEF1G, EEF2, EIF2AK2, EIF2S2, EIF3D, EIF3J, EIF4A1, EIF4B, EIF4G3, EIF4H, EIF5B, ELAVL1, EML4, EPPK1, EPRS1, ESRP1, ESRP2, ETF1, EWSR1, FAM120A, FASN, FASTKD2, FASTKD4, FBL, FMR1, FNDC3B, FSCN1, FTSJ3, FUBP1, FUBP3, FUS, FXR1, FXR2, G3BP2, GAPDH, GIGYF2, GRSF1, GSPT1, HDLBP, HNRNPA0, HNRNPA1, HNRNPA2B1, HNRNPAB, HNRNPC, HNRNPD, HNRNPDL, HNRNPF, HNRNPH1, HNRNPH2, HNRNPH3, HNRNPK, HNRNPL, HNRNPUL1, HSP90AA1, HSP90AB1, HSPA5, HSPA8, IGF2BP2, IGF2BP3, ILF2, ILF3, ITGB4, KHDRBS1, KHSRP, KIF1C, KRT10, KRT14, KRT17, KRT5, KRT6A, KTN1, LAMA3, LAMB3, LAMC2, LARP1, LARP1B, LARP4, LARP4B, LARP7, LRPPRC, LRRC47, LRRC59, LRRFIP1, LSM14A, LSM14B, MACF1, MAP4, MICALL1, MOV10, MRPL1, MRPL2, MRPL37, MSI2, MSN, MTDH, MYBBP1A, MYH9, NARS1, NMT1, NONO, NPM1, NUCLEOLIN, NUFIP2, OTUD4, P4HB, PA2G4, PABPC1, PABPC4, PCBP1, PCBP2, PDAP1, PDCD11, PDIA3, PDIA4, PDIA6, PFN1, PLEC, PRPF8, PRRC2A, PRRC2C, PTBP1, PTBP3, PTCD3, PUF60, PUM1, PUM2, PURA, PURB, PWP2, PYGB, R3HDM2, RACK1, RALY, RBM14, RBM19, RBM22, RBM47, RBMS1, RBMS2, RC3H1, RPL10, RPL13, RPL14, RPL15, RPL17, RPL18, RPL18A, RPL19, RPL22, RPL22L1, RPL23, RPL24, RPL27, RPL30, RPL31, RPL32, RPL34, RPL4, RPL5, RPL6, RPL8, RPS11, RPS13, RPS14, RPS15, RPS18, RPS2, RPS20, RPS24, RPS27, RPS27L, RPS3, RPS3A, RPS5, RPS6, RPS7, RPS8, RRBP1, RRP12, RSL1D1, SAFB, SBDS, SEC63, SERBP1, SERPINB5, SFPQ, SHFL, SND1, SNRPD1, SNRPD2, SNRPD3, SNRPF, SNRPG, SPATS2, SPATS2L, SPTBN1, SRP54, SRSF1, SRSF5, SRSF6, SRSF7, SSB, SSR1, STAU1, STRAP, SURF6, SYNCRIP, TACO1, TAF15, TARDBP, THBS1, TIA1, TIAL1, TLN1, TNPO1, TNRC6B, TOP3B, TRIM25, TSLIG3A, TUBA4A, TUT7, TXN, U2AF2, UBAP2, UBAP2L, UPF1, USP10, UTP14A, UTP20, WDR75, XRCC5, YBX1, YBX3, YTHDF2, YWHAG, YWHAZ, ZC3H15, ZC3H7A, ZC3H7B, ZC3HAV1, ZFR
